Paper: PMC12578997
Gene lists read by software from the paper's tables and supplementary files (Rummagene). Names were converted to human gene symbols, whatever the organism studied; row order is not kept.

Column: 41597_2025_6002_MOESM1_ESM.docx-1-Mapping_3_-_Vocabulary_of_Generic_Atoms_and_Cycles_C347CA56
Genes (7): C5 C6 C3 C4A CA6 C7 CA5A
